Source: Rummagene, which extracts columns of genes from supplementary tables. Genes are given as human symbols even where the study used another organism, and not in the table's order.

Genes (1202): AAR2 ABCE1 ABCF1 ABCF2 ABI1 ACAD9 ACADVL ACTBL2 ACTG1 ACTR1A ACTR1B ACTR2 ACTR3 ADNP AFDN AGPS AHCY AIFM1 AIMP1 AK2 AKIRIN2 ALDH16A1 ALDH7A1 ALKBH5 ALYREF AMOT ANAPC1 ANAPC7 ANGPTL6 ANP32A ANP32B AP3B1 AP3D1 AP3S1 APEX1 API5 AQR ARFGAP3 ARHGAP9 ARHGEF1 ARHGEF6 ARHGEF7 ARID1A ARID4B ARL6IP5 ARMC2 ARMC6 ARPC1A ARPC1B ARPC2 ARPC3 ARPC5 ARPC5L ATF7 ATL2 ATL3 ATP2A2 ATP5F1C ATP5F1D ATP5IF1 ATP5ME ATP5MF ATP5MG ATP5PD ATP5PF ATP5PO ATP6V1A ATRX ATXN10 ATXN2 AURKA AVEN B2M BAG2 BANF1 BASP1 BAZ1A BAZ1B BCAP29 BCAP31 BCAS2 BCHE BCKDHA BCL11A BCLAF1 BEND7 BRD2 BTF3 BUB3 BUD31 BZW2 C19orf25 C19orf53 C1QBP C1orf35 C2 C8orf33 C9orf78 CACYBP CAD CALD1 CALHM5 CALU CAMSAP2 CAND1 CANX CAPRIN1 CAPZA1 CAPZB CASP8AP2 CBR1 CBX1 CBX3 CBX8 CCAR1 CCAR2 CCDC12 CCDC86 CCT3 CCT4 CCT6A CCT7 CCT8 CD2BP2 CDC26 CDC27 CDC37 CDC5L CDC73 CDK2AP1 CDKN2A CDO1 CDR2 CDV3 CELF1 CENPV CEP162 CEP170 CEP43 CEP55 CETN3 CFAP20 CFAP298 CFDP1 CGGBP1 CHAF1B CHAMP1 CHCHD1 CHCHD3 CHCHD4 CHCHD6 CHD1 CHD3 CHD4 CHERP CHRAC1 CHTOP CIAO1 CIAO2B CILP CIRBP CKAP2 CKAP4 CKAP5 CKS1B CLGN CLNS1A CLPB CLTA CLTB CLTC CMC1 CMC2 CNBP CNN3 CNOT9 CNP COA6 COA7 COPA COPB1 COPB2 COPE COPG2 COPZ1 CORO1C COX4I1 COX5A COX5B COX6B1 COX6C COX7A2 COX7C COXFA4 CPNE3 CPSF6 CPSF7 CRIPT CRYBG3 CSE1L CSNK2A2 CSTB CTBP1 CTBP2 CTNNA1 CTNNA2 CTNNB1 CWC15 CWC27 CYC1 DARS1 DAXX DCAF7 DCTPP1 DDA1 DDB1 DDOST DDX1 DDX17 DDX21 DDX23 DDX39A DDX41 DDX46 DDX6 DEK DFFA DHCR7 DHX15 DHX9 DIMT1 DIS3 DLD DMXL1 DNAAF10 DNAJA2 DNAJA3 DNAJA4 DNAJB1 DNAJB11 DNAJC10 DNAJC11 DNAJC19 DNAJC3 DNAJC7 DNAJC8 DNMT1 DOCK7 DPM1 DPYSL2 DPYSL5 DRG1 DTL DYNC1H1 DYNC1I2 DYNC1LI2 DYNLRB1 DYNLT1 EAPP EBNA1BP2 ECHS1 EDC3 EDF1 EEF1A2 EEF1D EEF1G EEF2 EEFSEC EIF2A EIF2AK2 EIF2B3 EIF2S1 EIF2S2 EIF3D EIF3E EIF3F EIF3G EIF3I EIF3K EIF3L EIF3M EIF4A1 EIF4A2 EIF4B EIF4E EIF5 EIF5B EIF6 ELAVL1 ELOB ELOC ELOF1 EMC2 EMD ENAH ENO1 ENY2 EPRS1 EPS15L1 ERGIC1 ERH ERLIN2 ERO1A ESD ESYT2 ETFRF1 EWSR1 EXOSC1 EXOSC3 EXOSC4 EXOSC6 FAF2 FAM50A FARSB FASN FAU FBL FBXW9 FEN1 FHL1 FHL3 FKBP3 FKBP4 FKBP5 FLII FLNA FNBP4 FOCAD FRG1 FUBP1 FUS G3BP2 GALNT2 GART GATAD2A GATAD2B GBA1 GCDH GCSH GDI1 GEMIN6 GFPT1 GIT1 GIT2 GLA GLG1 GNB1 GNB2 GNE GNL3 GNPAT GOT2 GPATCH4 GPC4 GRN GRPEL1 GSTP1 GTF2F1 GTF2F2 GTF2I GTF3C4 GTPBP8 H1-0 H1-10 H1-2 H1-3 H1-4 H2AC21 H2AX H2BC13 H2BC21 H2BC26 H3-7 H3C1 H3C15 HABP4 HACD3 HADHA HADHB HAT1 HAUS1 HAUS6 HAX1 HCFC1 HDAC1 HDAC2 HDAC3 HDGF HDGFL2 HDLBP HIP1 HIRIP3 HLA-C HMG20A HMGA1 HMGA2 HMGB1 HMGB2 HMGB3 HMGN1 HMGN2 HMGN4 HMGN5 HMOX1 HMOX2 HNRNPA0 HNRNPAB HNRNPC HNRNPDL HNRNPH1 HNRNPL HOMER2 HOXB9 HP1BP3 HPRT1 HSD17B10 HSD17B4 HSD17B8 HSP90AB1 HSPA4L HSPA6 HSPD1 HSPH1 HTATSF1 HTRA2 HYOU1 IDH2 IDH3B IFT74 IGBP1 IGF2BP1 IGF2BP3 ILF2 ILF3 IMPDH2 ING2 INTS13 INTS14 INTS3 IPO4 IPO7 IPO9 IQCJ-SCHIP1 IRS4 ISY1 JPT1 JUN KARS1 KCTD12 KDM1A KDM4C KHDRBS1 KHSRP KIF5C KLC2 KLC4 KMT5B KPNA1 KPNA2 KPNA4 KPNB1 KRT1 LAMTOR5 LANCL1 LARP1 LARP4 LARP4B LARS1 LBR LDHB LDLRAP1 LETM1 LGMN LIG3 LIN7C LRPPRC LRRC59 LRRFIP1 LRRFIP2 LSM12 LSM14A LSM14B LSM2 LSM3 LSM4 LSM5 LSM6 LSM7 LSM8 LTV1 LUC7L LUC7L2 LYAR MACROH2A1 MACROH2A2 MAD2L1 MAGED2 MANF MAP3K5 MAP3K6 MAP4 MAPRE1 MARCKS MARCKSL1 MAT2A MAX MBD3 MCM2 MCM4 MCM5 MCM6 MCM7 MDC1 MDH2 MDK MFAP1 MGAT2 MICOS13 MIEF1 MIF MIS18A MIS18BP1 MKI67 MLF2 MLST8 MMGT1 MND1 MORF4L2 MPG MPHOSPH8 MRE11 MRPL11 MRPL14 MRPL17 MRPL32 MRPL33 MRPL40 MRPL43 MRPS10 MRPS11 MRPS12 MRPS16 MRPS18B MRPS18C MRPS22 MRPS23 MRPS28 MRPS31 MRPS35 MRPS6 MRPS7 MRPS9 MSH2 MSH6 MSTO1 MTA1 MTA2 MTA3 MTDH MTHFD1 MTHFD2 MTMR1 MTREX MYCBP MYH10 MYH9 MYL6 MYO5A N4BP2 NAP1L1 NAP1L4 NAPA NARS2 NASP NBR1 NCAPG NCBP1 NCDN NDUFA10 NDUFA12 NDUFA13 NDUFA2 NDUFA5 NDUFA6 NDUFA7 NDUFA8 NDUFAF2 NDUFAF4 NDUFB1 NDUFB10 NDUFS1 NDUFS2 NDUFS4 NDUFS5 NDUFS6 NDUFS7 NDUFS8 NDUFV1 NDUFV2 NELFB NHERF1 NHERF2 NIFK NIPSNAP1 NIPSNAP2 NMT1 NOB1 NOLC1 NONO NOP10 NOP16 NPM1 NPM3 NSD2 NSF NT5DC2 NUCLEOLIN NUDC NUDT21 NUDT5 NUP88 NUP93 NUSAP1 OCIAD1 OIP5 OXSM P4HA1 P4HB PA2G4 PABPC1 PABPC4 PABPN1 PAICS PAK1 PAK2 PARP1 PARP2 PBDC1 PBRM1 PCBP1 PCBP2 PCF11 PCMT1 PCNA PCNP PDAP1 PDCD4 PDCD5 PDCD6 PDCL PDCL3 PDIA3 PDIA6 PDRG1 PDS5A PEX19 PFDN1 PFDN2 PFDN4 PFDN5 PFKL PFN1 PGAM5 PGD PGRMC1 PHAX PHB2 PHC2 PHF10 PHF14 PHF3 PHF5A PHF6 PIN4 PIR PLBD2 PLEKHO1 PLGRKT PLIN3 PLOD1 PLRG1 PLS3 PNKP PNN POLA1 POLA2 POLDIP2 POLDIP3 POLE3 POLR1C POLR1E POLR1G POLR2A POLR2B POLR2C POLR2E POLR2K POLR2L POLR3E PPAT PPIG PPIH PPIL1 PPIL4 PPM1G PPP1R12A PPP2R1A PPP4C PPP4R2 PPP6C PPT1 PQBP1 PRAF2 PRDX1 PRDX3 PRIM1 PRKACA PRKACB PRKACG PRKAR2A PRKCSH PRKDC PRKRA PRKRIP1 PRPF19 PRPF3 PRPF31 PRPF38A PRPF4 PRPF40A PRPF6 PRPF8 PRPS1 PRPS2 PRPSAP1 PRPSAP2 PRRC2A PRRC2B PRRC2C PSAP PSAT1 PSIP1 PSMA2 PSMA3 PSMA4 PSMA5 PSMA6 PSMA7 PSMB1 PSMB2 PSMB3 PSMB4 PSMB5 PSMB6 PSMB7 PSMC1 PSMC2 PSMC3 PSMC4 PSMC5 PSMD1 PSMD10 PSMD11 PSMD12 PSMD13 PSMD14 PSMD3 PSMD4 PSMD6 PSMD7 PSMD9 PSME1 PSME2 PSME4 PTBP1 PTER PTGES2 PTGES3 PUF60 PWWP2A PYGL PYM1 RAB3GAP1 RAB3GAP2 RAB7A RACK1 RAD23B RAE1 RALY RAN RANBP1 RANGAP1 RAP1A RAP1B RAP1GDS1 RARS1 RBBP4 RBBP7 RBBP8NL RBM14 RBM17 RBM22 RBM25 RBM26 RBM28 RBM3 RBM33 RBM34 RBM4 RBM42 RCC1 RCC2 RCN2 RDH11 RDX RECQL REEP5 RFC2 RFC3 RFC4 RFC5 RING1 RMC1 RNF2 RNPC3 RO60 RPAP3 RPL10 RPL10A RPL11 RPL12 RPL13 RPL14 RPL15 RPL18 RPL18A RPL19 RPL21 RPL22 RPL22L1 RPL23 RPL23A RPL26 RPL26L1 RPL27 RPL28 RPL29 RPL30 RPL31 RPL32 RPL34 RPL35 RPL35A RPL36 RPL36AL RPL37 RPL37A RPL38 RPL4 RPL5 RPL6 RPL8 RPL9 RPLP0 RPLP1 RPLP2 RPN1 RPN2 RPRD1B RPS11 RPS12 RPS13 RPS14 RPS15 RPS16 RPS17 RPS18 RPS19 RPS2 RPS20 RPS21 RPS23 RPS24 RPS25 RPS27 RPS27L RPS28 RPS29 RPS3 RPS3A RPS4X RPS5 RPS6 RPS7 RPS8 RPS9 RPUSD3 RRBP1 RRP1B RSF1 RSL1D1 RSRC1 RTCB RTRAF RUFY1 RUVBL1 RUVBL2 S100A10 S100A13 SAFB SALL2 SAP130 SAP18 SAP30 SAP30BP SAP30L SART1 SASS6 SBF1 SCAMP3 SCD SCFD1 SCLY SCML2 SCO2 SCOC SDC2 SDCBP SDF2 SDF2L1 SDF4 SDHA SDHB SEC13 SEC22B SEC61B SEH1L SERBP1 SERPINH1 SF1 SF3A1 SF3A2 SF3A3 SF3B1 SF3B3 SF3B4 SF3B5 SF3B6 SFPQ SFXN1 SFXN3 SGTA SIGMAR1 SIN3A SIN3B SINHCAF SKA3 SKIC3 SKIC8 SKP1 SLAIN1 SLC16A1 SLC1A5 SLC25A1 SLC25A11 SLC25A13 SLC25A22 SLC25A3 SLC25A4 SLC25A5 SLC25A6 SLC4A1AP SLC7A6OS SLIRP SMARCA5 SMARCB1 SMARCC1 SMARCC2 SMARCD1 SMARCE1 SMC3 SMC4 SMCHD1 SMNDC1 SMU1 SNAP29 SND1 SNRNP200 SNRPA SNRPA1 SNRPB2 SNRPC SNRPD1 SNRPD2 SNRPD3 SNRPE SNRPF SNU13 SNW1 SNX27 SON SORBS2 SORT1 SPART SRP14 SRP19 SRP54 SRP68 SRPRB SRRM1 SRRT SRSF1 SRSF10 SRSF7 SRSF9 SSB SSBP1 SSR1 SSR4 SSRP1 STAU1 STMN1 STMN2 STOML2 STRAP STUB1 STXBP3 SUDS3 SUGT1 SUPT16H SUPT5H SURF4 SYAP1 SYNCRIP TACC2 TACC3 TAF15 TAGLN2 TARBP2 TARS1 TBC1D5 TBCA TBCB TBL2 TCEA1 TCERG1 TCF20 TCOF1 TCP1 TECR TERF2 TERF2IP TFAM TFIP11 TGFBI THOC3 THRAP3 THUMPD3 THYN1 TIMM10 TIMM13 TIMM50 TIMM8B TIMM9 TIPRL TLE1 TLE2 TLE3 TLE4 TLE5 TLR4 TMA16 TMED10 TMEM109 TMPO TMSB10 TMSB4X TMX1 TNPO1 TNRC6B TOMM34 TOMM70 TOP1 TOR1AIP1 TP53 TP53RK TPD52 TPD52L1 TPP1 TPP2 TPR TRAP1 TRIM21 TRIM28 TRMT10C TRMT1L TRPS1 TSLIG3A TSLIG3B TSR1 TSSC4 TTC1 TTC4 TUBA1C TUBB2B TUBB4A TUBB6 TUBB8 TUFM TXLNA TXN TXNDC17 TXNDC9 U2AF2 U2SURP UBA5 UBAP2L UBE2M UBE3A UBL4A UBQLN1 UBTF UCHL5 UGGT1 UHRF1 UNC45A UPF1 UPF2 UPF3B UQCC2 UQCC5 UQCRB UQCRC1 UQCRC2 UQCRH UQCRQ USP14 USP25 USP39 USP42 USP7 USP9X VAPB VARS1 VAT1 VBP1 VDAC1 VDAC2 VDAC3 VKORC1 VPS26A VPS26B WBP11 WDFY1 WDR26 WDR48 WDR5 WDR7 WDR77 WNK1 WTAP XPNPEP3 XPO1 XPO5 XPOT XRCC1 XRCC5 XRCC6 YARS1 YBX1 YIPF5 YME1L1 YTHDF2 YWHAG YWHAH YWHAQ YWHAZ ZC3H15 ZC3HAV1 ZCCHC3 ZHX2 ZHX3 ZMAT2 ZNF207 ZNF219 ZNF280C ZNF326 ZNF346 ZNF423 ZNF428 ZNF512B ZNF521 ZNF592 ZNF687 ZNF706 ZNF787 ZNHIT2 ZNRD2 ZRANB2 ZW10 ZWINT ZYX
Column: 41594_2022_755_MOESM4_ESM.xlsx-JK1-8_volcano_plot_matrix-Gene_names
Caption: of human HEK293T cells and isolated endogenous TRiC using FLAG-affinity chromatography28 (Extended Data Fig. **1**)  List of peptides identified in LC–MS/MS. Table includes columns denoting significance of data, –log (P value), difference value based on intensity difference between TRiC and control samples (positive values, enriched; negative values, downregulation), protein IDs and protein names, gene names, and details on number of peptides, sequence coverage, and intensity

Paper: PMC9113939
